Paper: PMC10302540 (part 15 of 19)
Gene lists read by software from the paper's tables and supplementary files (Rummagene). Names were converted to human gene symbols, whatever the organism studied; row order is not kept.

Column: mmc9.xlsx-G5_Negative-Names_of_the_transcripts_with_Gi5_-0_02
Caption: Table S9
Genes (269): ABCB1, ABCB11, ACADL, ACSM1, ACSM5, ADAM23, ADAMDEC1, ADGRG2, ADTRP, AIM2, AKR1B10, AKR1B15, AKR1C2, AKR1C8, ALDH3A1, ALOX15B, ANKRD22, ANKRD35, ANO5, AP1M2, APOBEC3B, ARSJ, B4GALNT1, BCO1, BIRC3, BMAL2, C2CD4A, C5orf58, C9, CASP1, CBR3, CCDC13, CCL13, CD109, CD163L1, CD27, CD28, CD38, CD3D, CD40, CD44, CD84, CD8B, CDC20, CDC25C, CDKN2A, CHI3L2, CHIT1, CIDEC, CIITA, CLIP4, CLSPN, COL24A1, COL5A3, COXFA4L3, CP, CPLX2, CRP, CRYBG3, CTLA4, CXCL10, CXCL11, CXCL13, CXCL9, CXCR6, CYBB, CYP17A1, CYP2A6, CYP2A7, CYP8B1, DDX3Y, DEPDC1, DNAH11, DNAJC6, DUOXA2, E2F2, EIF1AY, EPSTI1, ETNPPL, ETV7, F13A1, FAM133A, FBXW10, FBXW10B, FCAMR, FCGR1A, FCGR3A, FGGY, FSTL4, FYB1, GBA3, GBP1, GBP3, GBP4, GBP5, GBP7, GCK, GCNT3, GLYAT, GPR158, GPR84, GPR88, GRIA3, GSDMC, GSTA2, GUCY2C, HERC5, HHIPL2, HK3, HLA-DMA, HLA-DOB, HLA-F, HMGN5, HMMR, HOXA13, HPGD, HRCT1, ICOS, IDO1, IDO2, IFI27, IFNG, IGF2BP3, IL12RB1, IL15, IL21R, IL2RA, IL2RG, IL32, ILDR2, ITGAM, KCNJ4, KCNK9, KDM5D, KIF4A, LAIR1, LCN2, LGALS4, LILRB4, LRP12, LY96, MACIR, MAEL, MAGEA1, MAP2, MBOAT1, MCF2L2, MCOLN2, ME1, MFSD2A, MICB, MKRN3, MME, MMP1, MMP12, MMP9, MND1, MNS1, MPZ, MSC, MUC13, MYEOV, MYO18B, MYO5A, NAP1L2, NAT2, NEIL3, NELL2, NLGN4X, NLGN4Y, NNMT, NPL, NQO1, NR1I2, NRCAM, NRG1, NRG2, OSR2, P2RY6, PAGE5, PAPPA2, PDCD1LG2, PDIA2, PDZK1IP1, PIGR, PIK3C2G, PKD1L2, PKIB, PLA2G2A, PLA2G2D, PLAAT2, PLAAT4, PLCH2, PLEK, PRAMEF10, PRAMEF8, PRG4, PSMB9, PTGFR, PTGR1, PTPN7, RAB3C, RAD54L, RPS4Y1, SAA1, SAA2, SCPEP1, SDS, SFN, SHCBP1, SIX1, SLAMF8, SLC22A12, SLC2A5, SLC44A5, SLC46A3, SLC5A11, SLC7A11, SMPX, SP140, SPINK1, SPP1, SPX, STRIP2, SYT1, TCAF2, TDO2, TENM1, TERT, TGM3, THRSP, TIGIT, TLR8, TM4SF19, TMEM150B, TMEM45A, TMEM92, TNFRSF9, TNFSF12-TNFSF13, TP73, TREM2, TRIM31, TRIM55, TRIM9, TTLL7, TUBA4B, TXNRD1, UBD, UGT2A1, UGT2B15, UGT2B7, UGT3A1, UPP2, USP9Y, UTY, VASH2, VNN2, VSIG4, VWA5A, XK, XKR9, ZBED2, ZBP1, ZC3H12D, ZFY, ZIC1, ZIC4, ZNF208, ZNF257

Column: mmc9.xlsx-G5_Positive-Names_of_the_transcripts_with_Gi5_0_02
Caption: Table S9
Genes (164): ADAMTSL2, ADRA2C, AFP, ALKAL2, APCDD1, ATP1B2, B3GAT1, B4GALNT4, BEX1, BEX2, BPIFB2, BRSK2, C1orf116, C7, CACNA1H, CACNA2D2, CACNG4, CAMK2B, CBLN4, CKB, CNNM1, CNTFR, CNTNAP2, CTNND2, CYP2E1, CYS1, DACT2, DCDC2, DEFB1, DKK1, DMKN, DSCAML1, ELFN1, ELFN2, ENPP3, EPCAM, ESRP1, EVC, FAM171A1, FAM3B, FGFR3, FRAS1, FXYD2, FZD9, GABBR2, GAL3ST1, GLB1L2, GRHL2, GRIN2A, GSTO2, HGFAC, HS6ST2, HUNK, IGDCC4, IGF2, IGF2BP1, IGFALS, INHA, INS-IGF2, INSYN1, ISYNA1, ITIH5, KANK4, KAZN, KBTBD11, KCNG1, KCNH2, KCNH3, KCNIP3, KIF1A, KRT19, KRTCAP3, LAD1, LARGE2, LDOC1, LGR5, LINGO1, LONRF2, MACROH2A2, MAGED4, MAGED4B, MAP7D2, MISP, MPPED1, MUC5B, NGFR, NKD2, NOTUM, NPTX2, NPW, NSUN7, OAT, OBSL1, OCA2, OGN, OVOL1, PCSK1N, PDE9A, PEG10, PEG3, PGAM2, PKHD1, PLEKHB1, PLEKHG4B, PLIN1, PLPP2, PLXNB3, PNMA8A, PODXL2, PPP1R1A, PPP1R9A, PRDM16, PROM1, PRR15L, PTH1R, PTK7, PTPRS, QSOX1, RAB25, RAB3D, RASL10B, RBP1, RELN, RHBG, RND2, ROBO2, RTN4RL1, SDK1, SERPINA5, SEZ6, SH3YL1, SLC13A2, SLC29A4, SLC34A2, SLC4A3, SLC5A1, SLC7A10, SLC9A3, SLCO1B3, SMIM24, SNAP25, SNORC, SPP2, SYNGR1, SYT8, TAFA5, TDRP, TESC, TMC4, TMEM125, TMEM86B, TNFRSF19, TNNT2, TRIM17, TRIM50, TRPV4, TTYH1, UROC1, VANGL2, VIL1, VSTM2L, WNK2, WNT7B, WSCD1

Column: mmc9.xlsx-G6_Negative-Names_of_the_transcripts_with_Gi6_-0_02
Caption: Table S9
Genes (297): ACAP1, ADGRE1, ADGRG7, AFP, AHSG, AIM2, AMN, AOAH, APOA1, APOA2, APOM, ARID3A, ASCL2, BANK1, BCL11B, BCL2L14, BEX1, BEX2, BMF, BPIFB2, BTLA, CACNG4, CALHM6, CARMIL2, CCL19, CCL3, CCL4, CCL4L2, CCL5, CCR5, CCR6, CD163, CD180, CD19, CD1C, CD2, CD244, CD27, CD38, CD3D, CD3E, CD3G, CD48, CD5, CD5L, CD6, CD69, CD7, CD72, CD79A, CD8A, CD8B, CDCA7, CDHR2, CETP, CFP, CHMP1B, CLDN19, CLEC10A, CLEC12A, CLEC4G, CPN1, CPVL, CR1, CRTAM, CSF3R, CST7, CTLA4, CTSW, CXCL13, CXCL17, CXCL9, CXCR5, CXCR6, CYP2E1, CYTIP, DACT2, DAPP1, DCANP1, DDC, DKK1, DMKN, DNAJC12, DOCK2, DUSP2, DUSP9, ENPP3, EOMES, EPO, EXOC3L4, FABP1, FAM151A, FAM3B, FASLG, FBN3, FCER2, FCN1, FCRL3, FCRL5, FCRLA, FFAR2, FKBP1B, FPR2, FRAS1, FXYD2, FYB1, GBP5, GLUD1, GLUD2, GNG4, GPC3, GPC5, GPR171, GPR174, GPR18, GREB1, GZMA, GZMB, GZMK, GZMM, HCAR3, HEPACAM, HEPN1, HK3, HLA-DQA1, ICOS, IDO1, IFNG, IGF2, IGF2BP1, IGF2BP2, IGF2BP3, IGSF1, IGSF6, IKZF3, IL10, IL1B, IL21R, IL7R, INS-IGF2, IPCEF1, IRF4, ITK, ITLN1, JAML, JCHAIN, KANK4, KCNA3, KCNJ10, KIF6, KLRK1, LAG3, LAX1, LCK, LECT2, LGALS2, LGR5, LILRA5, LILRB1, LIPC, LRP2, LY9, MACROH2A2, MAGED4, MAGED4B, MAP4K1, MARCO, MBNL3, MEI1, MEP1A, MS4A1, MSI1, MT1F, MT1G, MT1H, MT1M, MTTP, MYO1G, NAALADL1, NCF1, NCKAP1L, NFATC2, NKG7, NOTUM, NPC1L1, NPW, NT5E, OIT3, P2RY10, PCOLCE2, PDCD1, PDE6G, PEG10, PEG3, PGA3, PGC, PHGDH, PHYHIPL, PKHD1L1, PLA2G2D, PLA2G7, PLAC8, PLBD1, PLEK, PLEKHB1, PLIN1, PLPPR1, PNMA3, POU2AF1, PPP1R1C, PPP2R2B, PRF1, PRKCB, PRKCQ, PRODH2, PSTPIP1, PTGDR2, PTPRC, PYHIN1, RASL10B, RELN, RHBG, RHOH, RND2, ROBO2, RTKN2, SALL2, SALL4, SAMSN1, SCIMP, SERPINA11, SERPINA7, SGCE, SH2D1A, SH3BP1, SIGLEC11, SIGLEC7, SIRPG, SIT1, SLAIN1, SLAMF1, SLAMF6, SLAMF7, SLC13A3, SLC16A10, SLC17A2, SLC22A10, SLC25A47, SLC29A4, SLC39A5, SLC7A10, SLCO1B3, SLCO4C1, SOAT2, SOBP, SPIB, SPIC, SPP2, SPTLC3, SSTR2, STEAP1, STEAP2, SULT1E1, SYT1, SYT15, TAGAP, TBX21, TCL1A, TENM1, TF, THEMIS, TIFAB, TIGIT, TIMD4, TLR8, TNFRSF13B, TNFRSF9, TNNC1, TOX3, TRAT1, TSPAN7, UBASH3A, UGT3A2, UNC93A, UPK3A, UROC1, VCAM1, VIL1, VSNL1, VWCE, XCL1, XPNPEP2, ZAP70, ZBED2, ZBP1, ZNF331, ZNF831

Column: mmc9.xlsx-G6_Positive-Names_of_the_transcripts_with_Gi6_0_02
Caption: Table S9
Genes (174): ABLIM2, ACADL, ACSM1, ADAMTS10, ADGRG2, ADH1C, AHNAK2, AKR1B10, AKR1B15, AKR7A3, ANKRD29, ANXA8L1, APLP1, AQP8, ARHGEF16, ARRDC2, ASPHD1, B3GNT3, B4GALNT1, BCAN, BDKRB2, BEGAIN, C1QL1, C2CD4A, CACNA1H, CAMK2N2, CCDC177, CCDC80, CCDC9B, CCNO, CDSN, CHST9, CLCNKA, CLDN7, CNN1, CNTN3, COL11A1, COL15A1, COL1A1, COL5A3, COL8A1, COMP, CRP, CSMD2, CYP11A1, CYP17A1, CYP2A6, CYP2C8, DBNDD1, DEFB1, DEFB132, DIO2, DKK2, DNAAF1, DOK7, DUOX2, DUOXA2, EEF1A2, EFEMP1, ELFN2, EVA1C, EVPLL, F2RL3, FAP, FBLN2, FBXO2, FGF12, FGF13, FGF21, FGGY, FNDC1, FNDC5, FOXS1, FSTL4, GABRD, GAS6, GCK, GDA, GPC1, GPSM1, GRID1, HES2, HOMER2, HOXA13, HSD11B1, HSPB8, IRF6, ITGA11, ITGBL1, JAG2, KCNB1, KCNIP3, KCNJ4, KCNS3, KLHL29, KNDC1, KRT7, KRT81, KRT86, LGALS4, LRRN2, LUM, MB, MEGF6, METRN, MFSD2A, MGP, MLPH, MMP28, MST1R, MUC13, MYH11, NKD2, NOS2, NOTCH3, NPR3, NQO1, NRG2, NTM, OGDHL, OLFM2, PDGFA, PDZK1IP1, PLCH2, PLEKHN1, PMEPA1, PPARGC1A, PPDPF, PPL, PPP2R2C, PRAMEF10, PRAMEF8, PRG2, PRODH, PRSS8, PTGFR, PTK6, PTPRU, RAMP1, RASEF, RETREG1, RNASE7, SCUBE1, SDS, SEZ6L2, SFN, SFRP4, SLC10A1, SLC1A1, SLC22A1, SLC22A12, SLC28A1, SLC4A4, SLC9A3, SLCO2A1, SLPI, SRGAP1, STMN2, SULF1, SYT13, TAFA5, TAT, TGM3, THBS2, THSD4, TLE6, TMEM100, TMEM163, TMEM171, TPPP, TTC39A, UGT2B15, VSTM2L, WNT4

Column: mmc1.xlsx-G1_Negative-Names_of_the_transcripts_with_Gi1_-0_01
Caption: Table S1
Genes (601): ABCA12, ABCC11, ABCC8, ADGRB2, ADM2, AGR2, AGR3, AJM1, AK8, AKR7A3, AKR7L, ALDOA, AMZ1, ANKRD30B, ANLN, ANO9, ANTKMT, ANXA9, AP1M2, ARHGAP11A, ARHGAP39, ARMC3, ARTN, ASB16, ASF1B, ASPM, ATAD2, ATP1A3, ATP2C2, AURKA, AURKB, B4GALNT4, BCAS1, BICDL1, BICDL2, BIK, BIRC5, BMP8A, BMPR1B, BPIFB1, BUB1, BUB1B, C19orf33, C20orf204, C5AR2, C9orf152, CA12, CACFD1, CACNA1H, CACNA2D2, CACNG1, CACNG4, CAMK2N2, CAMP, CAMSAP3, CAPN13, CAPN9, CAPS, CAPSL, CASKIN1, CBX4, CCDC167, CCDC24, CCDC74A, CCDC74B, CCDC78, CCDC87, CCNA2, CCNB1, CCNB2, CCND1, CCNE2, CCNF, CCNP, CDC20, CDC20B, CDC25A, CDC25C, CDC45, CDC6, CDCA2, CDCA3, CDCA5, CDCA8, CDH1, CDK1, CDKN3, CDT1, CEACAM5, CEACAM6, CELF3, CELSR1, CELSR3, CEMIP, CENPA, CENPE, CENPF, CENPK, CENPM, CENPU, CEP55, CERS2, CFAP119, CFAP20DC, CFAP45, CFAP61, CFAP90, CFAP92, CGN, CHTF18, CIB3, CIT, CKAP2L, CKMT1A, CKS2, CLDN3, CLDN7, CLEC3A, CLGN, CLSPN, CMBL, CNIH2, CNTNAP2, COL10A1, COL11A1, COMP, COMTD1, COX6C, CPNE7, CRABP2, CRACD, CRB3, CREB3L4, CRIP1, CST1, CST2, CST4, CST9, CTXN1, CYB561, CYP2B6, CYSRT1, DBNDD1, DCPH1, DEGS2, DEPDC1, DEPDC1B, DHRS13, DHRS2, DIAPH3, DIO1, DISP3, DLGAP5, DNAAF1, DNAAF3, DNAAF8, DNAI1, DNAJC1, DNAJC12, DNALI1, DNASE1L2, DOC2A, DOK7, DQX1, DRC10, DTL, DYNC2I2, E2F1, E2F2, E2F7, E2F8, EEF1A2, ELAPOR1, ELMO3, EME1, EMX1, ENO2, ENTPD8, EPCAM, EPHA10, EPHA8, EPN3, EPS8L1, EPYC, ERBB3, ERCC6L, ESCO2, ESM1, ESPL1, ESR1, ESRP1, ETNK2, EVPL, EXO1, EZH2, F12, F7, FAAH, FAAH2, FAM111B, FAM174B, FAM234B, FANCI, FBP1, FBXL16, FBXO43, FCRLB, FFAR2, FGFR3, FKBP4, FOXA1, FOXH1, FOXJ1, FOXM1, FSIP1, FSTL4, FXYD3, GABRD, GALE, GALNT6, GAMT, GATA3, GDF15, GINS1, GINS2, GJB2, GNG13, GOLT1A, GP2, GPR143, GPR160, GPRC5A, GPRIN1, GREB1, GRHL2, GRM4, GRM8, GTSE1, H1-2, H2AC17, H2AC18, H2AC8, H2AJ, H2BC12, H2BC17, H2BC21, H2BC5, H2BC9, H3C10, H3C14, H3C4, H4C11, H4C14, H4C8, HAGHL, HAPLN1, HCN2, HDAC11, HELLS, HES6, HEXIM2, HHIPL2, HID1, HJURP, HMGB3, HMMR, HPN, HPX, HSD17B6, HSH2D, HSPB1, IBSP, IFI6, IGFALS, IGSF9, IL20, ILDR1, INPP5J, INSM1, INSYN2A, IQGAP3, IRX5, ISG15, ITIH6, ITPKA, JPT1, KCNF1, KCNH1, KCNJ11, KCNJ3, KCNK15, KIF11, KIF12, KIF14, KIF15, KIF18A, KIF18B, KIF20A, KIF23, KIF2C, KIF4A, KIFC1, KIFC2, KISS1R, KLHDC9, KLHL35, KNL1, KPNA2, KREMEN2, KRT18, KRT19, KRT31, KRT37, KRT8, LCN12, LETM2, LLGL2, LMNB1, LMNTD2, LMTK3, LMX1B, LRFN2, LRRC24, LRRC26, LRRC45, LRRC46, LRRC56, LRRC73, LRTM2, LYPD6B, MAD2L1, MAG, MAGED2, MAGIX, MANEAL, MAPK15, MAPK8IP2, MB, MBOAT7, MCM10, MCRIP2, MELK, METRN, MIEN1, MIF, MISP, MKI67, MLPH, MMP1, MMP11, MMP13, MND1, MRPS30, MRPS34, MS4A15, MS4A8, MSMB, MTFR2, MUC1, MUC2, MYB, MYBL2, MYT1, MZT2A, MZT2B, N4BP3, NAT1, NAT14, NBPF4, NCAPG, NCAPH, NDC80, NECAB3, NEIL3, NEK2, NEURL1, NHERF1, NICOL1, NKAIN1, NME1, NME1-NME2, NME3, NPAS1, NPNT, NSG2, NUAK2, NUF2, NUP210, NUSAP1, ODAD3, OIP5, ORC6, OVOL1, OVOL2, P3H4, P4HTM, PACSIN1, PAFAH1B3, PAQR4, PARD6B, PAX2, PBK, PCLAF, PCP2, PCSK4, PGLYRP2, PIERCE1, PIMREG, PITX1, PKIB, PKMYT1, PKP3, PLA2G10, PLA2G4F, PLAAT2, PLAC1, PLEKHD1, PLK1, PLPP4, PLPPR3, POC1A, POLQ, POLR3K, PPEF1, PPM1J, PPP2R2C, PRC1, PRLR, PRR15, PRR15L, PRR19, PRR7, PRRT2, PRRT3, PRSS8, PTK6, PTTG1, PVALB, PYCR1, PYCR3, PYY, RAB17, RAB25, RAB26, RAB3A, RACGAP1, RAD51, RAD54L, RAMP1, RARA, RASSF7, RBBP8NL, RDH16, RDM1, RECQL4, REEP6, REM2, REPS2, RET, RHBDL1, RHBG, RHPN1, RIBC1, RIBC2, RIIAD1, RIMS4, RIPPLY3, RMI2, RNASEH2A, RND1, RNF208, RNFT2, ROGDI, RRM2, RSPH1, RTBDN, RUMY1, RUMY2, RUMY4, S100A14, S100P, SACK1D, SACK1H, SAPCD2, SAXO5, SBK1, SDS, SEMA3F, SERINC2, SERPINA11, SGO1, SHCBP1, SIAH2, SIGIRR, SKA1, SKA3, SLC16A3, SLC16A6, SLC1A2, SLC23A1, SLC27A2, SLC30A8, SLC33A2, SLC34A3, SLC39A6, SLC44A4, SLC4A8, SLC50A1, SLC67A1, SLC7A13, SNRNP25, SORD, SOX12, SPAG5, SPATA17, SPC24, SPC25, SPDEF, SPEF1, SPINT2, SQLE, SRARP, SREBF1, SRMS, STARD10, STXBP2, SULT2B1, SUSD3, SYCE2, SYCE3, SYNE4, SYNGR3, SYT13, SYTL5, TACC3, TBC1D9, TDO2, TEDC1, TEDC2, TESMIN, TEX19, TFAP2A, TFF1, TFF3, TFR2, TGM3, TIGD3, TJP3, TK1, TLCD1, TLCD3B, TLE6, TMC4, TMEM121, TMEM125, TMEM132A, TMEM141, TMEM145, TMEM184A, TMEM270, TMEM63C, TMPRSS4, TMPRSS6, TNFRSF18, TNNI3, TNNT1, TONSL, TOP2A, TOX3, TPD52, TPRN, TPSG1, TPX2, TRH, TRIB3, TRIP13, TROAP, TRPA1, TSPAN1, TSPAN13, TSTD1, TTC36, TTC39A, TTK, TUBA3C, TUBA3D, TUBA3E, UBE2C, UBE2S, UBE2T, UHRF1, VAV3, VGF, WDR62, XBP1, ZG16B, ZMYND10, ZNF467, ZNF552, ZNF703, ZWINT

Column: mmc1.xlsx-G1_Positive-Names_of_the_transcripts_with_Gi1_0_02
Caption: Table S1
Genes (413): ABCA10, ABCA6, ABCA8, ABCA9, ABCB1, ABCB5, ABCD2, ABI3BP, ACADL, ACKR1, ACTG2, ACVR1C, ADAM33, ADAMTS5, ADCYAP1R1, ADGRD1, ADGRL3, ADH1A, ADH1B, ADH1C, ADIPOQ, ADRA1A, AK5, AKAP19, AKR1C1, AKR1C2, ALDH1A2, ALDH1L1, ALKAL2, ALX4, ANGPT1, ANGPTL1, ANGPTL7, ANKRD53, ANXA8, ANXA8L1, AOC3, AOX1, APOB, AQP5, AQP7, ARHGAP20, ASPA, ASTN1, ATOH8, ATP13A5, ATP1A2, BANK1, BBOX1, BCL11A, BHMT2, BMP2, BMP3, BMP5, BMPER, BMX, BNC1, BTNL9, C10orf90, C14orf180, C4BPA, C6, C7, CA3, CADM3, CALB2, CAPN6, CASQ2, CAV1, CAV2, CAVIN2, CCDC178, CCL13, CCL14, CCL21, CD209, CD300LG, CD36, CDO1, CES1, CHL1, CHRDL1, CHST9, CIDEA, CIDEC, CKMT2, CLCA2, CLDN10, CLDN11, CLDN19, CLEC10A, CLXN, CMA1, CNGA1, CNKSR2, CNN1, CNTFR, CNTNAP3, COL14A1, COL17A1, COL25A1, COL6A6, CP, CR1, CRABP1, CRTAC1, CRYAB, CTSG, CX3CL1, CXCL1, CXCL2, CYP39A1, DACT2, DCHS2, DDR2, DEFB1, DES, DLK2, DMD, DNASE1L3, DPP6, DPT, DSC3, DSG1, DSG3, ECRG4, EDAR, EDN3, EGFR, EGR1, ELF5, EMILIN3, ENPP2, EPHB1, EPHB6, FABP4, FABP7, FAM107A, FAM180B, FAM3D, FAT2, FCER2, FDCSP, FERMT1, FGF2, FGFBP2, FHL1, FMO2, FOLR1, FOSB, FOXC1, FREM1, FXYD1, G0S2, GABRE, GABRP, GALNT15, GDF10, GDF5, GFAP, GIPC2, GLYAT, GNAL, GPD1, GPIHBP1, GPR12, GPX3, GREM2, GRIA4, GSTA1, GSTM5, HBA1, HBB, HEPN1, HIF3A, HLF, HOXA5, HPSE2, HRCT1, HSD11B1, HSD17B13, HSD17B2, HSPB6, HSPB7, HTR2A, ID4, IGF1, IGSF10, IL33, IL6, INMT, INSYN2B, IRX1, IRX6, ITGA7, ITIH5, ITM2A, ITPRID1, ITPRIPL1, JCHAIN, KCNA1, KCNB1, KCNE1, KCNH8, KCNIP2, KCNJ16, KCNS1, KIT, KLB, KLF15, KLHL13, KLHL29, KLK10, KLK11, KLK5, KLK6, KLK7, KLK8, KRT14, KRT16, KRT17, KRT5, KRT6B, KY, LEFTY2, LEP, LEPR, LGALS12, LGR6, LIPE, LOXL4, LPL, LRFN5, LRRC2, LRRN4CL, LTF, LVRN, LY6D, LYVE1, MAB21L1, MAMDC2, MAML2, MAP1LC3C, MAPK4, MARCO, MASP1, MATN2, MEOX1, MEOX2, MET, MFAP4, MIA, MID1, MME, MMP7, MMRN1, MRAP2, MRC1, MRGPRX3, MT1M, MUC15, MUC16, MUCL1, MYBPC1, MYH11, MYOM1, NCMAP, NGFR, NLGN1, NNAT, NPR1, NRG1, NRG2, NSG1, NTRK2, NTRK3, OGN, OLFM4, OSR1, OXTR, PAK3, PAK5, PAMR1, PCDH9, PCK1, PCOLCE2, PDE1C, PDE3B, PDK4, PENK, PGM5, PI16, PI3, PID1, PIGR, PIK3C2G, PKHD1L1, PKP1, PLA2G2A, PLA2G4A, PLAC9, PLCXD3, PLIN1, PLIN4, PLP1, PLXNA4, PPARGC1A, PPP1R14C, PPP1R1A, PPP1R1B, PRELP, PREX2, PRG4, PROM1, PROX1, PRSS12, PTCHD1, PTGDS, PTGFR, PTGS2, PTN, PTPRZ1, PTX3, PYGM, RARRES1, RASSF9, RBP4, RDH5, RELN, RERGL, RGMA, RGN, RGS6, RNASE7, RNF150, ROPN1, ROPN1B, RSPO3, RYR3, S100B, SAA1, SAA2, SAA4, SAMD5, SCARA5, SCN2A, SCN2B, SCN3A, SCN3B, SCN4A, SCN7A, SCRG1, SELP, SEMA3D, SERPINB5, SFRP1, SLC16A7, SLC17A7, SLC19A3, SLC22A3, SLC27A6, SLC28A3, SLC2A4, SLC34A2, SLC5A1, SLC6A14, SLC7A10, SLC7A3, SLPI, SMOC1, SMYD1, SOD3, SOSTDC1, SOX10, SRPX, STAB2, STAC, STAC2, SV2B, SVEP1, SYN2, SYNM, SYT8, TACR1, TAT, TF, THSD7B, TIMP4, TMEM100, TMEM132C, TMEM71, TNMD, TNNT3, TNXB, TP63, TRARG1, TRHDE, TRIM29, TRPM6, TSHZ2, TSLP, TSPAN7, TSPAN8, TTYH1, TUBB2B, UGT8, USP44, VEGFD, VGLL1, VIT, WIF1, XPNPEP2, ZBTB16

Column: mmc1.xlsx-G2_Negative-Names_of_the_transcripts_with_Gi2_-0_02
Caption: Table S1
Genes (188): A2ML1, ABCA13, ACE2, ACTL8, ADAMDEC1, AMY1A, APBA2, AQP5, AQP9, ARL9, ART3, AURKB, BAIAP2L2, BCL11A, BIRC5, BPI, C1QL4, CA9, CALML5, CBS, CBX2, CCL18, CCL20, CCL7, CCNB2, CCNE1, CDC20, CDC45, CDCA2, CDCA3, CDCA7, CDH3, CDKN2A, CDT1, CENPA, CENPW, CEP55, CHI3L1, CHODL, COL22A1, COL9A3, CP, CPA4, CRABP1, CTSV, CXCL1, CXCL10, CXCL11, CXCL13, CXCL5, DDN, DEPDC1, DKK1, DLX6, DUSP9, ELF5, EN1, EXO1, FABP7, FBN3, FDCSP, FERMT1, FOXC1, FOXM1, FSD1, FUT3, FZD9, GABBR2, GABRP, GAL, GFRA3, GJB3, GJB6, GPC2, GSDMC, GZMB, HAPLN3, HJURP, HPDL, IDO1, IGF2BP2, IGF2BP3, IL12RB2, INA, INAVA, KCNG1, KCNK5, KCNN4, KIF18B, KIF1A, KIF2C, KLHDC7B, KLK6, KLK8, KLRG2, KRT16, KRT6A, KRT6B, KRT6C, KRT81, KRT83, KRT86, LAD1, LAMP3, LCN2, LY6D, MARCO, MCM10, MELK, MIA, MKRN3, MMP1, MMP12, MMP7, MND1, MSLN, MTFR2, MUC16, MYBL2, NCCRP1, NDC80, NMU, NUF2, ORC6, ORM2, PADI2, PCSK1N, PHGDH, PI3, PIF1, PIMREG, PKMYT1, PKP1, PLAAT1, PLCH1, PLK1, PNMA3, PPP1R14C, PRAME, PROM1, PSAT1, PTTG1, RAD54L, RARRES1, RASAL1, RCOR2, RHCG, ROPN1, ROPN1B, S100A2, S100A7, S100A8, S100A9, SACK1D, SBSN, SCRG1, SH2D2A, SIX3, SKA1, SLC15A1, SLC26A9, SLC34A2, SLC6A11, SLC6A14, SLC6A15, SLC7A5, SLPI, SMC1B, SMOC1, SOX11, SPIB, TLX1, TMEM158, TMSB15A, TPX2, TROAP, TRPM8, TRPV6, TTK, TTYH1, UBD, UBE2C, UGT8, ULBP1, VGLL1, WNT6, ZIC1, ZNF695

Column: mmc1.xlsx-G2_Positive-Names_of_the_transcripts_with_Gi2_0_02
Caption: Table S1
Genes (253): ABAT, ABCA8, ABCC11, ABCC8, ABLIM3, ACADSB, ACOX2, ADAMTS15, ADCY1, ADCY5, ADGRV1, ADH1B, ADIPOQ, ADIRF, AFF3, AGR2, AGR3, AGTR1, AKR7A3, ANKRD30A, ANKRD30B, ANXA9, AQP7, AR, ARSG, ATP1A2, ATP1A4, BCAS1, BCL2, BMPR1B, BPIFB1, BPIFB2, C1QTNF7, C4A, C5AR2, C7, C9orf152, CA12, CACNA1D, CACNA2D2, CAPN13, CAPN8, CAPN9, CCDC158, CCDC170, CD300LG, CEACAM5, CFAP43, CFAP46, CFAP57, CFAP61, CFAP69, CFAP91, CHAD, CIDEC, CLEC3A, CLGN, CLIC6, CLSTN2, CMYA5, COL4A6, CPA3, CPB1, CST9, CYP2A6, CYP4B1, CYP4F22, CYP4F8, CYP4X1, CYP4Z1, DACH1, DCDC2, DEFB132, DEGS2, DHRS2, DNAAF1, DNAH5, DNAH7, DNAI7, DNAJC12, DNALI1, DRC3, DYNLRB2, EEF1A2, EFCC1, ELOVL2, ERBB4, ERICH3, ESR1, F7, FABP4, FAM47E, FGF10, FMO5, FOXA1, FSIP1, FYB2, GASK1B, GATA3, GFRA1, GP2, GPD1, GREB1, GREB1L, GRIA1, GRIA2, GRIK3, GRPR, HCAR1, HEPACAM2, HMGCS2, HPX, IGDCC3, IGFALS, IGSF9B, IL20, IL6ST, INPP4B, INPP5J, INSYN2A, KCND3, KCNE4, KCNH1, KCNJ11, KCNJ3, KCNK15, KIF12, KIF5C, KLHDC7A, LIN7A, LMX1B, LONRF2, LRG1, LRP2, LRRC17, LRRC31, LYPD6, MAOA, MAPT, MAST4, MLPH, MMRN1, MS4A2, MYB, MYRIP, NAT1, NAV3, NBEA, NCAM2, NEK10, NEK5, NME5, NOSTRIN, NOVA1, NPY1R, NTN4, NXNL2, OGN, PCK1, PDE11A, PDZK1, PGLYRP2, PGR, PHYHD1, PIP, PLAAT5, PLEKHD1, PLIN1, PLIN4, PLIN5, PLPPR3, PPP1R3C, PREX2, PRR15, PTGER3, PTPRT, PWWP3B, RAI2, RANBP3L, RASEF, RBM24, REEP1, REEP6, RERG, RET, RGS22, RIMS4, ROBO2, SCGB1D2, SCGB2A2, SCN2B, SCN7A, SCNN1A, SCUBE1, SCUBE2, SERPINA11, SERPINA5, SERPINA6, SEZ6L, SIDT1, SLC16A6, SLC26A3, SLC30A8, SLC39A6, SLC40A1, SLC44A4, SLC4A8, SLC6A4, SLC7A2, SLC7A4, SLC7A8, SLITRK6, SORCS1, SOWAHA, SPDEF, SPMIP5, SRARP, ST8SIA6, STC2, STK32B, SUSD3, SYBU, SYT1, SYT9, SYTL5, TAT, TBC1D9, TFAP2B, TFF1, TFF3, THRSP, THSD4, TIMP4, TMC5, TMEM132C, TMEM26, TMPRSS6, TOX3, TPRG1, TPSG1, TRARG1, TRIM58, TSPAN1, TTC36, TUBA3D, TUBA3E, UBXN10, UGT2B11, UGT2B15, VWA2, WNK4, ZBTB16, ZMYND10

Column: mmc1.xlsx-G3_Negative-Names_of_the_transcripts_with_Gi3_-0_01
Caption: Table S1
Genes (1185): A2ML1, ABCA1, ABCC4, ABCC9, ABHD2, ACAP2, ACER2, ACER3, ACTR2, ADAM10, ADAM17, ADAM22, ADAM9, ADAMDEC1, ADAMTS12, ADAMTSL3, ADAT1, ADGRG6, ADGRL2, ADNP, AFF4, AGL, AGO2, AGO3, AGO4, AGTPBP1, AHCTF1, AKAP10, AKAP11, AKAP9, ALDH1L2, ALDH6A1, ALG10, ALMS1, AMER1, ANAPC1, ANKEF1, ANKIB1, ANKRD12, ANKRD17, ANKRD26, ANKRD31, ANKRD36B, ANKRD44, ANKRD50, ANLN, ANOS1, APC, APOOL, AQP9, AQR, AR, ARFGEF1, ARFGEF2, ARFGEF3, ARHGAP11A, ARHGAP11B, ARHGAP21, ARHGAP42, ARHGAP5, ARHGEF12, ARID2, ARL10, ARL5B, ARMC1, ASAH2, ASAH2B, ASAP1, ASCC3, ASH1L, ASPM, ASXL2, ATAD2, ATAD2B, ATAD5, ATE1, ATF2, ATF6, ATF7IP, ATL3, ATM, ATP11A, ATP11B, ATP11C, ATP13A3, ATP2A2, ATP7A, ATP9A, ATR, ATRX, ATXN1L, AVL9, AVPR1A, AZIN1, B3GALT5, BACH1, BAG4, BARD1, BBX, BCAT1, BDP1, BICC1, BICD1, BIRC6, BLM, BLTP1, BLTP3A, BLTP3B, BMAL2, BMP2K, BMP8B, BMPR1A, BMPR2, BOD1L1, BPTF, BRAF, BRCA1, BRCA2, BRIP1, BROX, BRWD3, BTAF1, BTBD8, BTC, BUB1, BUB1B, C18orf54, C5orf24, CACNA2D1, CALU, CAMSAP2, CAND1, CARNMT1, CASP8AP2, CASTOR2, CBL, CCDC138, CCDC144A, CCDC186, CCDC88A, CCNA2, CCNE2, CCNI, CCNT1, CCR4, CCR8, CCSER1, CD109, CD274, CD2AP, CD80, CD84, CDC42BPA, CDC6, CDCA2, CDH1, CDH2, CDK12, CDK6, CDK8, CDKL5, CDYL2, CECR2, CEMIP, CEMIP2, CENPE, CENPF, CENPI, CEP135, CEP152, CEP170, CEP192, CEP350, CEP55, CEP85L, CEP97, CERS6, CFAP418, CFAP97, CGAS, CHAMP1, CHD6, CHD7, CHD9, CHM, CHML, CHRM3, CHRNA5, CILK1, CIP2A, CKAP2, CKAP2L, CKAP5, CLCN3, CLIC4, CLIP1, CLMP, CLOCK, CLSPN, CLTC, CMTM1, CMTM4, CNOT1, CNOT9, CNTF, CNTN1, COBLL1, COCH, COL10A1, COL11A1, COL12A1, COL8A1, CPD, CPEB4, CPED1, CPLANE1, CPNE3, CRACD, CREBRF, CRYBG3, CSNK2A3, CSRNP3, CTDSPL2, CXADR, CXXC4, CYP7B1, CYSLTR2, DAAM1, DCK, DCUN1D1, DDI2, DDIAS, DDR2, DDX21, DDX60, DENND1B, DENND2C, DENND4A, DENND4C, DEPDC1, DEPDC1B, DGKH, DHX33, DHX36, DIAPH2, DIAPH3, DIP2B, DLEU7, DLGAP5, DMXL1, DMXL2, DNA2, DNAJB14, DNAJC13, DNAJC6, DOCK4, DOCK5, DOCK7, DOCK9, DPP8, DPY19L3, DPY19L4, DSC2, DSG2, DSP, DTL, DYNC2H1, E2F5, E2F7, E2F8, EAF1, ECT2, EDEM3, EDIL3, EEA1, EFR3A, EGFR, EHF, EIF2AK2, EIF2AK3, EIF3C, ELAVL2, ELK3, ELK4, EMSY, ENTPD5, ENTPD7, EP300, EPC1, EPHA7, EPRS1, EPYC, ERCC4, ERCC6, ERCC6L, ERCC6L2, ERMP1, ERN1, ERO1A, ESCO2, ESF1, ETV3, EXO1, EXOC5, EXOC6B, EYA3, EYS, FADS1, FADS2, FAM111B, FAM114A1, FAM135A, FAM168A, FAM171B, FAM217B, FAM91A1, FANCB, FANCM, FAR2, FAT1, FBN1, FBN2, FBXO30, FBXO5, FER, FGD4, FGD6, FHIP1A, FIGN, FKBP14, FKTN, FLVCR1, FMN1, FMNL2, FN1, FNDC1, FNDC3B, FNIP2, FOXM1, FOXN2, FOXP2, FPR3, FREM2, FRK, FRMD3, FRRS1, FRS2, FRYL, FSD1L, FZD6, G2E3, G3BP2, GABRB2, GALNT13, GALNT3, GALNT5, GAN, GAS2L3, GCC2, GCLM, GCNT4, GDPD1, GFPT1, GK3, GLS, GLUD2, GMCL1, GMCL2, GNA13, GNB4, GNPTAB, GNRHR, GOLGA4, GOLIM4, GPATCH11, GPATCH2L, GPC6, GPD2, GPHRB, GPR141, GPR156, GPR157, GPR158, GPR176, GPR180, GPR63, GPR75, GPRIN3, GPSM2, GREB1L, GREM1, GRIP1, GSK3B, GSR, GSTCD, GTF2A1, GTF2H3, GTF2I, GTF3C3, GTF3C4, GUCY1A2, HACD2, HACE1, HAPLN1, HASPIN, HAUS6, HCAR1, HEATR1, HEATR5A, HECTD1, HECW2, HELB, HELLS, HELZ, HIF1A, HIP1, HIPK1, HIPK3, HIVEP1, HIVEP2, HLTF, HMBOX1, HMCN1, HMMR, HOMER1, HPSE, HRH2, HSPA13, HSPA4L, HUWE1, HYCC2, IARS1, IBSP, ICE1, IDE, IGF2R, IGFBPL1, IKZF3, IL12RB2, IL1RAP, IL6R, IL6ST, IL7R, ILDR2, INHBA, INTS2, IPMK, IPO7, IQGAP1, IREB2, ITCH, ITGA1, ITGA2, ITGA4, ITGA8, ITGA9, ITGAV, ITGB3, JMJD1C, JPH1, KAT6A, KAT6B, KBTBD7, KCND2, KCNG3, KCNJ3, KCTD20, KDM1B, KDM5A, KIAA0319, KIAA0586, KIAA1549L, KIAA1958, KIDINS220, KIF11, KIF13A, KIF14, KIF15, KIF18A, KIF1B, KIF20A, KIF20B, KIF21A, KIF23, KIF27, KIF2A, KIF4A, KIF4B, KIF5B, KIRREL1, KLF7, KLHDC10, KLHL11, KLHL23, KLHL27, KLHL28, KLHL8, KMT2A, KMT2C, KMT2E, KNL1, KNTC1, KPNA5, KRABD2, KRAS, L2HGDH, LARP4, LATS1, LCOR, LCORL, LDLRAD3, LEPROT, LGR4, LGR5, LIMS1, LIN9, LMAN1, LMBRD2, LMTK2, LNPEP, LNPK, LOX, LPP, LRBA, LRCH3, LRP12, LRP6, LRP8, LRRC40, LRRC58, LRRC8B, LRRCC1, LTN1, LYSMD3, MACF1, MAD2L1, MAGI3, MAML2, MAN1A1, MAN1A2, MAN2A1, MANEA, MAP3K13, MAP3K2, MAP3K9, MAP9, MAPK6, MAPK8, MAST4, MBNL3, MBTPS2, MCM10, MCM4, MCM8, MCTS2, MDN1, ME1, MED1, MED12L, MED13, MED13L, MED14, MEGF10, MELK, MFAP3L, MFHAS1, MFN1, MGA, MGAT5, MIB1, MICAL2, MIGA1, MINDY2, MIS18BP1, MKI67, MLXIP, MMP1, MMP12, MMP13, MMP16, MMS22L, MOB1A, MOSPD2, MPDZ, MPHOSPH9, MPZL3, MRE11, MSH2, MTBP, MTDH, MYBL1, MYCBP2, MYO5A, MYO9A, MYSM1, N4BP2, NAA15, NAA25, NBEA, NBEAL1, NBN, NBPF10, NBPF14, NBPF15, NBPF9, NCAPG, NCAPG2, NCAPH, NCKAP1, NCOA2, NCOA3, NCOR1, NCR3LG1, NDC1, NDUFS1, NECTIN3, NEDD1, NEDD4, NEIL3, NEK1, NEK2, NEK7, NEMP1, NETO1, NETO2, NEU3, NEXMIF, NF1, NFATC2, NHLRC2, NHSL2, NIPAL1, NIPAL2, NIPBL, NLN, NNT, NOCT, NOTCH2, NPAT, NPR3, NR1D2, NR2C2, NR6A1, NRCAM, NSD1, NUDCD1, NUFIP2, NUP153, NUP155, NUP160, NUP205, NUP58, NUSAP1, OAS3, OCLN, ONECUT2, OPA1, OPHN1, ORC1, OSBPL11, OSBPL8, OSMR, OTUD4, OTUD6B, OXR1, P2RX7, P2RY1, PABPC4L, PAFAH1B2, PAG1, PAK3, PALM2AKAP2, PANK3, PAPPA, PAQR3, PARD3B, PARPBP, PATL1, PBRM1, PCDH17, PCDHAC1, PCDHAC2, PCDHB8, PCDHGA1, PCDHGA10, PCDHGA12, PCDHGA4, PCDHGA9, PCDHGB1, PCDHGB2, PCDHGB3, PCDHGB4, PCDHGB5, PCDHGB6, PCDHGB7, PCDHGC4, PCLO, PDE10A, PDE3A, PDLIM5, PDP2, PDPR, PDZD8, PGM3, PHACTR2, PHC3, PHEX, PHF20L1, PHF3, PHF6, PHIP, PIAS1, PIEZO2, PIK3C2A, PIK3CA, PIK3CG, PIKFYVE, PKN2, PLCB1, PLCH1, PLEKHM3, PLK4, PLOD2, PLS1, PLXNC1, POFUT4, POLQ, POLR3A, POMK, PPAN-P2RY11, PPAT, PPIP5K2, PPM1E, PPM1L, PPP1R12A, PPP2R5E, PPP4R2, PPP4R3B, PPTC7, PRC1, PREPL, PREX2, PRKAA2, PRKAR2A, PRKD3, PRKDC, PRKG1, PRKG2, PRLR, PROX1, PRR11, PRR14L, PRRC2C, PTAFR, PTAR1, PTBP3, PTPN11, PTPN13, PTPN14, PTPRD, PTPRG, PUS7L, PXDNL, PXK, PYGO1, QSER1, RAB27B, RAB30, RAB3B, RAB3GAP2, RAB9B, RACGAP1, RAD21, RAD50, RAD51AP1, RAD54B, RAD54L2, RALGAPA2, RALGAPB, RANBP2, RAP2A, RAPGEF6, RAPH1, RASA2, RASAL2, RASEF, RASGEF1B, RASSF3, RASSF8, RB1CC1, RBBP5, RBL1, RBM12B, RBM27, RBM41, RC3H2, RCAN3, RDX, RECQL, REEP3, REL, REST, REV3L, RFX3, RFX7, RGP1, RGPD1, RGPD3, RGPD5, RGS7BP, RHOBTB3, RICTOR, RIF1, RIMS2, RLF, RMI1, RNF111, RNF150, RNF152, RNF168, RNF169, RNF24, ROBO1, ROCK1, ROCK2, ROR1, RP2, RPGRIP1L, RPS6KA3, RPS6KA5, RPS6KA6, RRAGC, RRM2, RRM2B, RSF1, RSPRY1, RSRC1, RTKN2, RUMY1, RUMY4, RUNX1T1, SACK1B, SACK1D, SACS, SAMD8, SAMD9, SAMHD1, SASS6, SBF2, SBNO1, SCAF11, SCD, SCML2, SCN8A, SCRN1, SCUBE3, SCYL2, SEC23A, SEC24A, SEC24B, SEC24D, SECISBP2L, SELENOI, SEMA3D, SERINC3, SERINC5, SERPINB7, SERTAD4, SESN3, SESTD1, SETD7, SFMBT2, SGMS2, SGO1, SGO2, SHCBP1, SHPRH, SIM1, SIX4, SKIC3, SKIL, SKP2, SLC16A6, SLC16A7, SLC24A2, SLC25A24, SLC25A40, SLC25A46, SLC26A2, SLC28A3, SLC2A13, SLC30A4, SLC30A6, SLC33A1, SLC35A3, SLC35F5, SLC38A1, SLC38A7, SLC39A10, SLC41A2, SLC5A3, SLC6A11, SLC7A1, SLC7A11, SLC9A7, SLCO4C1, SLFN5, SLIT2, SLK, SLX4IP, SMAD9, SMARCA5, SMARCAD1, SMC1A, SMC2, SMC3, SMC4, SMCHD1, SMG1, SMURF2, SNX29, SOAT1, SOCS7, SON, SOS1, SOX11, SOX5, SP4, SPAG9, SPATA13, SPIN4, SPRING1, SPTLC2, SPTY2D1, SQLE, SRFBP1, STAG1, STAG2, STARD4, STAT1, STIL, STK26, STK38L, STOX2, STRN, STT3B, STXBP4, STXBP5, STXBP5L, SUCNR1, SULF1, SUZ12, SYDE2, SYNE2, SYNJ1, SYNJ2, TAF1, TAF13, TAF1L, TAF2, TAF4B, TANC2, TAOK1, TASOR2, TBC1D8B, TBCEL, TCAF1, TCF12, TCP11L2, TEAD1, TET1, TET2, TET3, TFRC, TGFBRAP1, THBS1, TICRR, TLCD4, TLR3, TLR6, TM9SF2, TMED7-TICAM2, TMEFF1, TMEM38B, TMF1, TMOD3, TMPO, TMPPE, TMTC2, TMTC3, TNFRSF9, TNFSF15, TNIK, TNKS2, TNPO1, TNPO3, TOP2A, TOPBP1, TOR1AIP2, TPR, TPX2, TRAPPC8, TRIM2, TRIM44, TRIM59, TRIO, TRIP11, TRIP12, TRPA1, TRPM7, TRPS1, TSTD2, TTBK2, TTC17, TTC39B, TTF2, TTK, TTLL7, TTPA, TUBGCP4, TUT4, TXLNG, TXNDC16, TXNRD1, UBA6, UBE2NL, UBE2W, UBR1, UBR2, UBR3, UBR5, UBXN2B, UBXN7, UEVLD, UGCG, UGT8, UHMK1, ULBP1, ULBP3, UNC5C, URB2, USF3, USP1, USP12, USP32, USP34, USP37, USP38, USP49, USP51, USP53, USP9X, UTP14C, UTP20, UTP23, UTRN, VASH2, VCAN, VCPIP1, VGLL3, VPS13A, VPS13B, VPS13C, WASHC4, WASHC5, WDFY3, WDHD1, WDR17, WDR3, WDR31, WDR44, WDR47, WIPF2, WNK1, WNK3, WRN, WWC2, WWTR1, XK, XPO4, XPOT, XRCC2, XRN1, XYLB, YES1, YIPF6, YTHDF3, YY2, ZBTB10, ZBTB11, ZBTB20, ZBTB21, ZBTB26, ZBTB33, ZBTB37, ZBTB38, ZBTB41, ZC3H12C, ZC3H13, ZC3HAV1L, ZDBF2, ZDHHC20, ZDHHC21, ZFHX3, ZFP30, ZFP69B, ZFP91, ZFR, ZFX, ZHX1, ZKSCAN1, ZKSCAN8, ZMAT3, ZMYM1, ZNF106, ZNF107, ZNF121, ZNF124, ZNF148, ZNF217, ZNF221, ZNF268, ZNF28, ZNF280C, ZNF281, ZNF284, ZNF292, ZNF318, ZNF347, ZNF354C, ZNF366, ZNF367, ZNF37A, ZNF391, ZNF41, ZNF417, ZNF420, ZNF426, ZNF430, ZNF432, ZNF460, ZNF462, ZNF468, ZNF486, ZNF518A, ZNF518B, ZNF551, ZNF562, ZNF570, ZNF573, ZNF585B, ZNF611, ZNF619, ZNF623, ZNF625, ZNF641, ZNF644, ZNF660, ZNF675, ZNF678, ZNF699, ZNF704, ZNF713, ZNF714, ZNF717, ZNF718, ZNF727, ZNF749, ZNF765, ZNF770, ZNF791, ZNF800, ZNF81, ZNF813, ZNF827, ZNF829, ZNF844, ZNF845, ZNF860, ZNF91, ZNF93, ZNF98, ZRANB3, ZSCAN23, ZYG11B
